Paper: PMC11493000
Source: Rummagene, which extracts columns of genes from supplementary tables. Genes are given as human symbols even where the study used another organism, and not in the table's order.

Column: jcav15p6052s1.pdf-0-B_SLC39A6
Genes (6): MELK, GATA3, CEP55, FOXA1, FOXM1, CDC20

Column: jcav15p6052s2.xlsx-Supplementary_Table_3-Supplementary_Table_3_Hub_genes_in_black_module_and_brown_module
Genes (24): MAGED2, NUSAP1, CCNB1, CA12, PRC1, NCAPG, AGR2, MELK, TPX2, CCNB2, RHOB, ASPM, CEP55, FOXA1, TBC1D9, SLC39A6, FOXM1, KIF20A, MLPH, GATA3, UBE2C, CDK1, CDC20, XBP1

Column: jcav15p6052s2.xlsx-Supplementary_Table_4-Unnamed_1
Genes (19): IFNG, ALKBH2, COL1A1, OGG1, EXO1, CD274, DNA2, EGF, CCNH, AXL, CLDN3, AKT1, ABL1, ACTA2, FOXF1, B2M, LCK, CDH5, CD8A

Column: jcav15p6052s2.xlsx-Supplementary_Table_4-Unnamed_2
Genes (21): CTLA4, GATA6, ACTG2, NTHL1, FEN1, HLA-A, COL1A2, ACVR1, AKT2, TNF, ZAP70, CLDN7, FAP, TGFA, CXCL10, APC, ALKBH3, ANAPC1, SOX17, CDK7, LIG1

Column: jcav15p6052s2.xlsx-Supplementary_Table_4-Unnamed_3
Genes (21): CXCL9, ADAM12, CLDN4, ANAPC10, HLA-B, LAT, NEIL1, SOX18, COL2A1, AKT3, LIG1, CETN2, LOXL2, HAVCR2, ACVR1C, APC2, SOX9, MLH1, PSME1, EREG, APEX1

Column: jcav15p6052s2.xlsx-Supplementary_Table_4-Unnamed_4
Genes (22): ARRB1, TWIST1, ROR2, HLA-C, CDH1, ANAPC11, CUL4A, ADAM19, GZMA, LAG3, PLCG1, COL4A2, TEK, ACVR2A, BCL2L1, NEIL2, MLH3, AXIN1, APEX2, PSME2, AREG, MCM2

Column: jcav15p6052s2.xlsx-Supplementary_Table_4-Unnamed_5
Genes (21): ZEB1, PRKCQ, GZMB, AXIN2, MSH2, CUL4B, FGF1, ACVR2B, MCM3, VIM, PSME3, ARRB2, TAGLN, ANAPC13, TAP1, CNN1, CBL, PDCD1, APLF, COL4A4, NEIL3

Column: jcav15p6052s2.xlsx-Supplementary_Table_4-Unnamed_6
Genes (21): COL4A1, HSPA8, TWIST1, ACVRL1, ATM, MSH3, ANAPC2, BTRC, PDCD1LG2, CBLB, UNG, ATF2, TWIST2, COL4A6, ZEB2, IFNG, TAP2, DDB1, MCM4, IGH, FGF2

Column: jcav15p6052s2.xlsx-Supplementary_Table_4-Unnamed_7
Genes (19): WNT5A, COL4A1, HSPA1A, ANAPC4, CBLC, ZEB1, TIGIT, AMH, ATF4, MSH6, DDB2, FGF3, CCN2, CACYBP, SYK, PRF1, MCM5, SMUG1, ATR

Column: jcav15p6052s2.xlsx-Supplementary_Table_4-Unnamed_8
Genes (17): MUTYH, MCM6, ATRIP, ZEB2, ERCC1, LYN, TBX21, HSPA2, BDNF, AMHR2, CCND1, FGF4, CTPS1, COL4A5, CAMK2A, ANAPC5, PCNA

Column: jcav15p6052s2.xlsx-Supplementary_Table_4-Unnamed_9
Genes (15): FGF17, MPG, MCM7, CAMK2B, PMS2, BRAF, HSPA1L, ANAPC7, RFLNB, CCND2, ERCC2, COL4A3, BLNK, BLM, BMP2

Column: jcav15p6052s2.xlsx-Supplementary_Table_4-Unnamed_10
Genes (15): BMP4, HSPA1B, COL6A1, FGF6, ATM, ERCC3, CACNA1A, BRCA1, CAMK2D, FSTL3, PCNA, MBD4, BTK, POLD1, CCND3

Column: jcav15p6052s2.xlsx-Supplementary_Table_4-Unnamed_11
Genes (15): BRCA2, ERCC4, ATR, POLA1, FGF7, POLD2, PLCG2, CACNA1B, CISH, HSPA6, COL6A2, HSPB1, CAMK2G, TDG, BMP5

Column: jcav15p6052s2.xlsx-Supplementary_Table_4-Unnamed_12
Genes (15): CLCF1, FGF8, PRKCB, CCND1, POLD3, BMP6, HSPA4, COL6A3, CACNA1C, APEX1, BUB1, IGFBP3, POLA2, ERCC5, BRIP1

Column: jcav15p6052s2.xlsx-Supplementary_Table_4-Unnamed_13
Genes (15): CACNA1D, CARD10, BUB1B, PXDC1, APEX2, BMP7, HSP90AA1, FGF9, POLD4, CCND2, CNTF, ERCC6, COL6A6, CCNH, POLD1

Column: jcav15p6052s2.xlsx-Supplementary_Table_4-Unnamed_14
Genes (15): ERCC8, POLB, CACNA1E, HSP90AB1, RFC1, CARD11, SEMA7A, POLD2, CNTFR, CDK7, BMP8A, FGF10, CCND3, COL6A5, BUB3

Column: jcav15p6052s2.xlsx-Supplementary_Table_4-Unnamed_15
Genes (15): RFC2, CCNA1, HLA-A, CACNA1F, BMP8B, POLD3, CARD14, COL9A1, FGF16, GTF2H1, CREBBP, CETN2, POLL, SH3PXD2A, CER1

Column: jcav15p6052s2.xlsx-Supplementary_Table_4-Unnamed_16
Genes (15): GTF2H2, TAGLN, RFC3, CACNA1G, CHAF1A, FGF5, HMGB1, BCL10, POLD4, COL9A2, CRLF2, CHD8, CCNA2, BMPR1A, HLA-B

Column: jcav15p6052s2.xlsx-Supplementary_Table_4-Unnamed_17
Genes (15): BMPR1B, TGFBI, CHEK1, MALT1, FGF18, POLE, RFC4, CHP1, CACNA1H, HLA-C, CCNB1, GTF2H3, COL9A3, CSF2, XRCC1

Column: jcav15p6052s2.xlsx-Supplementary_Table_4-Unnamed_18
Genes (15): LAMA1, CHEK2, POLE2, RFC5, FGF20, CACNA1I, IL1B, GTF2H4, PCNA, HLA-F, BMPR2, CHP2, CSF2RA, TNS1, CCNB2

Column: jcav15p6052s2.xlsx-Supplementary_Table_4-Unnamed_19
Genes (15): CREBBP, POLD1, RPA1, IL1R1, CCNB3, CLK2, CACNA1S, HLA-G, TPM1, CSF2RB, FGF22, GTF2H5, LAMA2, CDKN2B, POLE3

Column: jcav15p6052s2.xlsx-Supplementary_Table_4-Unnamed_20
Genes (14): LAMA3, POLD2, MYD88, FGF19, CACNA2D1, CSF3, HLA-E, CHRD, LIG1, CSNK1A1, DCLRE1C, RPA2, POLE4, CCND1

Column: jcav15p6052s2.xlsx-Supplementary_Table_4-Unnamed_21
Genes (14): COMP, CSNK1A1L, DDB1, CCND2, CACNA2D2, HSPA5, PRIM1, FGF21, POLD3, LAMA5, CSF3R, MNAT1, RPA3, IRAK1

Column: jcav15p6052s2.xlsx-Supplementary_Table_4-Unnamed_22
Genes (14): DDB2, POLD4, CCND3, CSH1, IRAK4, PCNA, LAMA4, FGF23, CREBBP, CACNA2D3, RPA4, CANX, CSNK1E, PRIM2

Column: jcav15p6052s2.xlsx-Supplementary_Table_4-Unnamed_23
Genes (14): RFC1, B2M, DUT, SSBP1, POLD1, CSNK2A1, NGF, CUL1, TRAF6, CACNA2D4, CCNE1, POLE, LAMB1, CTF1

Column: jcav15p6052s2.xlsx-Supplementary_Table_4-Unnamed_24
Genes (13): CCNE2, LAMB2, TNF, CSNK2A2, PDIA3, POLD2, EP300, RFC2, DCN, POLE2, BDNF, CACNB1, ENDOV

Column: jcav15p6052s2.xlsx-Supplementary_Table_4-Unnamed_25
Genes (13): NTF3, CACNB2, E2F4, CSNK2B, POLD3, EPO, ERCC1, CALR, TNFRSF1A, RFC3, CCNH, LAMB3, POLE3

Column: jcav15p6052s2.xlsx-Supplementary_Table_4-Unnamed_26
Genes (13): CDC14A, ERCC2, EPOR, POLD4, TAPBP, CTBP1, POLE4, CACNB3, E2F5, RFC4, LAMB4, RIPK1, NTF4

Column: jcav15p6052s2.xlsx-Supplementary_Table_4-Unnamed_27
Genes (13): LAMC1, LIG1, POLE, GH1, INS, RFC5, CTBP2, TRADD, EP300, CACNB4, ERCC3, TAP1, CDC14B

Column: jcav15p6052s2.xlsx-Supplementary_Table_4-Unnamed_28
Genes (13): GH2, FST, LIG3, RNASEH1, ERCC4, IGF1, CDC16, POLE2, CTNNB1, LAMC2, TRAF2, TAP2, CACNG1

Column: jcav15p6052s2.xlsx-Supplementary_Table_4-Unnamed_29
Genes (13): ERCC5, CD8A, TRAF5, IGF2, PARP1, CACNG2, POLE3, GHR, RNASEH2A, LAMC3, CTNNBIP1, GDF5, CDC20

Column: jcav15p6052s2.xlsx-Supplementary_Table_4-Unnamed_30
Genes (13): CHAD, GDF6, PDGFA, BIRC2, CACNG3, PARP2, GRB2, POLE4, CUL1, CD8B, CDC23, RNASEH2B, ERCC6

Column: jcav15p6052s2.xlsx-Supplementary_Table_4-Unnamed_31
Genes (13): RELN, ERCC8, PARP3, IFNA1, CDC25A, CD8B2, BIRC3, CACNG4, PDGFB, RNASEH2C, GDF7, RAD23A, CXXC4

Column: jcav15p6052s2.xlsx-Supplementary_Table_4-Unnamed_32
Genes (13): THBS1, CDC25B, CACNG5, KIR3DL2, IFNA10, RPA1, DAAM1, RAD23B, ID1, EDA, PDGFC, PARP4, FAN1

Column: jcav15p6052s2.xlsx-Supplementary_Table_4-Unnamed_33
Genes (13): EDAR, IFNA13, FEN1, CACNG6, RPA2, DAAM2, KIR3DL1, COMP, FANCA, CDC25C, RBX1, PDGFD, ID2

Column: jcav15p6052s2.xlsx-Supplementary_Table_4-Unnamed_34
Genes (12): KIR3DL3, EDARADD, RPA3, RFC1, IFNA14, CACNG7, CDC26, ID3, FANCB, THBS2, DKK1, CSF1

Column: jcav15p6052s2.xlsx-Supplementary_Table_4-Unnamed_35
Genes (12): CYLD, RFC2, DKK2, ID4, CACNG8, THBS3, RPA4, KITLG, FANCC, CDC27, IFNA16, KIR2DL2

Column: jcav15p6052s2.xlsx-Supplementary_Table_4-Unnamed_36
Genes (12): CASP3, THBS4, DKK4, KIR2DL1, EDA2R, SSBP1, FANCD2, CDC45, RFC3, FLT3LG, IFNG, IFNA17

Column: jcav15p6052s2.xlsx-Supplementary_Table_4-Unnamed_37
Genes (11): KIR2DL3, VEGFA, DVL1, IFNA2, RFC4, INHBA, CD14, RIGI, FN1, CDC6, FANCE

Column: jcav15p6052s2.xlsx-Supplementary_Table_4-Unnamed_38
Genes (11): RFC5, DVL2, INHBB, FANCF, KIR2DL4, CDC25B, TRIM25, VEGFB, SPP1, CDC7, IFNA21

Column: jcav15p6052s2.xlsx-Supplementary_Table_4-Unnamed_39
Genes (11): IFNA4, RPA1, PGF, DVL3, CDC42, CDK1, INHBC, LBP, FANCG, VTN, KIR2DL5A

Column: jcav15p6052s2.xlsx-Supplementary_Table_4-Unnamed_40
Genes (11): VEGFC, TNC, CHP1, INHBE, CDK2, IFNA5, FANCL, EP300, KLRC1, CD14, RPA2

Column: jcav15p6052s2.xlsx-Supplementary_Table_4-Unnamed_41
Genes (11): KLRC2, RPA3, VEGFD, TLR4, CHP2, TNN, FANCM, CDK4, FBXW11, LEFTY1, IFNA6

Column: jcav15p6052s2.xlsx-Supplementary_Table_4-Unnamed_42
Genes (11): LY96, LEFTY2, RPA4, KLRC3, FOSL1, IFNA7, CDK6, HGF, GTF2H1, TNR, CHUK

Column: jcav15p6052s2.xlsx-Supplementary_Table_4-Unnamed_43
Genes (11): GTF2H2, ANGPT1, FRAT1, XPA, CRK, TNXB, KLRC4, LTBP1, CDK7, IFNA8, TIRAP

Column: jcav15p6052s2.xlsx-Supplementary_Table_4-Unnamed_44
Genes (11): MAPK1, CRKL, GTF2H3, IFNAR1, TICAM2, ANGPT2, FRAT2, CDKN1A, XPC, NPNT, KLRD1

Column: jcav15p6052s2.xlsx-Supplementary_Table_4-Unnamed_45
Genes (10): IFNAR2, ANGPT4, FRAS1, TICAM1, KIR2DS1, FZD1, MAPK3, DAXX, GTF2H4, CDKN1B

Column: jcav15p6052s2.xlsx-Supplementary_Table_4-Unnamed_46
Genes (10): KIR2DS3, FZD10, IFNB1, CD40LG, FREM2, MYC, GTF2H5, EFNA1, CDKN1C, DDIT3

Column: jcav15p6052s2.xlsx-Supplementary_Table_4-Unnamed_47
Genes (10): H2AX, DUSP1, NODAL, CDKN2A, KIR2DS4, FZD2, EFNA2, FREM1, IFNE, CD40

Column: jcav15p6052s2.xlsx-Supplementary_Table_4-Unnamed_48
Genes (10): EFNA3, DUSP10, NOG, CDKN2B, TRAF3, FZD3, IFNG, HLTF, KIR2DS5, DSPP

Column: jcav15p6052s2.xlsx-Supplementary_Table_4-Unnamed_49
Genes (10): DUSP14, TNFSF11, IFNGR1, CDKN2C, EFNA4, HUS1, VWF, PITX2, KIR2DS2, FZD4

Column: jcav15p6052s2.xlsx-Supplementary_Table_4-Unnamed_50
Genes (10): CDKN2D, EFNA5, PPP2CA, LIG1, DUSP16, TNFRSF11A, FZD5, IBSP, IFNGR2, IFI30

Column: jcav15p6052s2.xlsx-Supplementary_Table_4-Unnamed_51
Genes (10): LTA, EGFR, LIG3, DUSP2, CHEK1, FZD6, IFNK, DMP1, LGMN, PPP2CB

Column: jcav15p6052s2.xlsx-Supplementary_Table_4-Unnamed_52
Genes (10): PPP2R1A, CHEK2, DUSP3, FZD7, LIG4, AGRN, LTB, IFNL1, ERBB2, CTSB

Column: jcav15p6052s2.xlsx-Supplementary_Table_4-Unnamed_53
Genes (10): HLA-DMA, IFNL2, ERBB3, MBD4, CREBBP, DUSP4, HSPG2, TNFSF14, PPP2R1B, FZD8

Column: jcav15p6052s2.xlsx-Supplementary_Table_4-Unnamed_54
Genes (10): DUSP5, MDC1, FZD9, RBL1, ITGA1, ERBB4, CUL1, HLA-DMB, LTBR, IFNL3

Column: jcav15p6052s2.xlsx-Supplementary_Table_4-Unnamed_55
Genes (10): MGMT, DBF4, IFNLR1, MAP3K14, GSK3B, FGFR1, ITGA2, DUSP6, RBL2, HLA-DOA

Column: jcav15p6052s2.xlsx-Supplementary_Table_4-Unnamed_56
Genes (10): MLH1, MAP3K7, DUSP7, ITGA2B, IFNW1, E2F1, RBX1, HLA-DOB, FGFR2, JUN

Column: jcav15p6052s2.xlsx-Supplementary_Table_4-Unnamed_57
Genes (10): TAB1, DUSP8, ITGA3, FGFR3, HLA-DPA1, RHOA, IL10, LEF1, E2F2, MLH3

Column: jcav15p6052s2.xlsx-Supplementary_Table_4-Unnamed_58
Genes (10): LRP5, ROCK1, HLA-DPB1, E2F3, DUSP9, TAB2, MMS19, FGFR4, ITGA4, IL10RA

Column: jcav15p6052s2.xlsx-Supplementary_Table_4-Unnamed_59
Genes (10): LRP6, IL10RB, NGFR, HLA-DQA1, ROCK2, MNAT1, E2F4, ITGA5, ECSIT, TAB3

Column: jcav15p6052s2.xlsx-Supplementary_Table_4-Unnamed_60
Genes (10): MAP3K7, RPS6KB1, E2F5, NTRK1, MPG, ITGA6, EGF, TNFSF13B, IL11, HLA-DQA2

Column: jcav15p6052s2.xlsx-Supplementary_Table_4-Unnamed_61
Genes (10): HLA-DQB1, MSH2, EGFR, RPS6KB2, NTRK2, TNFRSF13C, EP300, IL11RA, MAPK10, ITGA7

Column: jcav15p6052s2.xlsx-Supplementary_Table_4-Unnamed_62
Genes (10): IKBKG, INSR, MAPK8, ITGA8, ELK1, IL12A, MSH3, HLA-DRA, SKP1, ESPL1

Column: jcav15p6052s2.xlsx-Supplementary_Table_4-Unnamed_63
Genes (10): SMAD1, MSH4, ELK4, CHUK, IGF1R, IL12B, FZR1, MAPK9, HLA-DRB1, ITGA9

Column: jcav15p6052s2.xlsx-Supplementary_Table_4-Unnamed_64
Genes (10): HLA-DRB3, IL12RB1, MSH5, IKBKB, FAS, PDGFRA, GADD45A, MMP7, SMAD2, ITGA10

Column: jcav15p6052s2.xlsx-Supplementary_Table_4-Unnamed_65
Genes (10): PARP1, FASLG, SMAD3, PDGFRB, HLA-DRB4, ITGA11, IL12RB2, GADD45B, MYC, MSH6

Column: jcav15p6052s2.xlsx-Supplementary_Table_4-Unnamed_66
Genes (10): MUTYH, HLA-DRB5, ITGAV, SMAD4, GADD45G, IL13, NFAT5, PIAS4, CSF1R, FGF1

Column: jcav15p6052s2.xlsx-Supplementary_Table_4-Unnamed_67
Genes (10): ITGB1, FGF10, NEIL1, CD74, IL13RA1, UBE2I, GSK3B, SMAD5, NFATC1, KIT

Column: jcav15p6052s2.xlsx-Supplementary_Table_4-Unnamed_68
Genes (10): IL13RA2, NFATC2, ATM, HDAC1, FGF11, CTSL, SMAD6, ITGB3, NEIL2, FLT3

Column: jcav15p6052s2.xlsx-Supplementary_Table_4-Unnamed_69
Genes (10): HDAC2, SMAD7, PIDD1, ITGB4, NFATC3, FGF12, FLT1, NEIL3, CTSS, IL15

Column: jcav15p6052s2.xlsx-Supplementary_Table_4-Unnamed_70
Genes (10): ITGB5, CD4, SMAD9, IL15RA, FLT4, MAD1L1, NHEJ1, NFATC4, ERC1, FGF13

Column: jcav15p6052s2.xlsx-Supplementary_Table_4-Unnamed_71
Genes (10): ITGB6, NFKBIA, NKD1, SMURF1, NTHL1, FGF14, MAD2L1, KDR, CIITA, IL19

Column: jcav15p6052s2.xlsx-Supplementary_Table_4-Unnamed_72
Genes (10): NKD2, FGF16, SMURF2, RFX5, ITGB7, MET, IL2, NUDT1, NFKB1, MAD2L2

Column: jcav15p6052s2.xlsx-Supplementary_Table_4-Unnamed_73
Genes (10): RFXANK, TEK, ITGB8, SP1, NLK, MCM2, FGF17, OGG1, RELA, IL20

Column: jcav15p6052s2.xlsx-Supplementary_Table_4-Unnamed_74
Genes (10): PLCB1, TFDP1, EPHA2, CD44, FGF18, RFXAP, CFLAR, PALB2, IL20RA, MCM3

Column: jcav15p6052s2.xlsx-Supplementary_Table_4-Unnamed_75
Genes (10): PLCB2, IL20RB, GRB2, XIAP, CREB1, TGFB1, MCM4, PARP1, SDC1, FGF19

Column: jcav15p6052s2.xlsx-Supplementary_Table_4-Unnamed_76
Genes (10): NFYA, FGF2, PLCB3, BCL2L1, MCM5, TGFB2, PARP2, SOS1, IL21, SDC4

Column: jcav15p6052s2.xlsx-Supplementary_Table_4-Unnamed_77
Genes (10): PLCB4, SV2C, FGF20, BCL2, PARP3, NFYB, MCM6, IL21R, TGFB3, SOS2

Column: jcav15p6052s2.xlsx-Supplementary_Table_4-Unnamed_78
Genes (10): FGF21, NFYC, PCNA, PORCN, HRAS, TGFBR1, SV2B, MCM7, GADD45A, IL22

Column: jcav15p6052s2.xlsx-Supplementary_Table_4-Unnamed_79
Genes (9): SV2A, KRAS, FGF22, TGFBR2, IL22RA1, PER1, GADD45B, MDM2, PPARD

Column: jcav15p6052s2.xlsx-Supplementary_Table_4-Unnamed_80
Genes (9): GADD45G, NRAS, MYC, PMS1, THBS1, FGF23, CD36, IL22RA2, PPP2CA

Column: jcav15p6052s2.xlsx-Supplementary_Table_4-Unnamed_81
Genes (9): TRAF1, PPP2CB, ORC1, THBS2, IL23A, RAF1, PMS2, FGF3, GP5

Column: jcav15p6052s2.xlsx-Supplementary_Table_4-Unnamed_82
Genes (9): FGF4, IL23R, MAP2K1, PNKP, ORC2, THBS3, BCL2A1, GP1BA, PPP2R1A

Column: jcav15p6052s2.xlsx-Supplementary_Table_4-Unnamed_83
Genes (9): FGF5, IL24, MAP2K2, GP1BB, POLB, ORC3, NFKB2, PPP2R1B, THBS4

Column: jcav15p6052s2.xlsx-Supplementary_Table_4-Unnamed_84
Genes (9): CXCL8, GP9, IL26, FGF6, POLD1, TNF, MAPK1, PPP2R5A, ORC4

Column: jcav15p6052s2.xlsx-Supplementary_Table_4-Unnamed_85
Genes (9): GP6, FGF7, PPP2R5B, ZFYVE16, ORC5, IL2RA, MAPK3, POLE, TNFAIP3

Column: jcav15p6052s2.xlsx-Supplementary_Table_4-Unnamed_86
Genes (9): DAG1, FGF8, ORC6, IRS1, POLG, IL2RB, PPP2R5C, PTGS2, ZFYVE9

Column: jcav15p6052s2.xlsx-Supplementary_Table_4-Unnamed_87
Genes (8): IL2RG, TLR2, CCL4, PPP2R5D, PCNA, FGF9, POLH, CD47

Column: jcav15p6052s2.xlsx-Supplementary_Table_4-Unnamed_88
Genes (8): PKMYT1, PPP2R5E, IL3, POLL, HMMR, CCL4L2, FGFR1, TLR4

Column: jcav15p6052s2.xlsx-Supplementary_Table_4-Unnamed_89
Genes (7): PLK1, PPP3CA, IL3RA, CCL4L1, POLM, FGFR2, RAC1

Column: jcav15p6052s2.xlsx-Supplementary_Table_4-Unnamed_90
Genes (7): IGH, CXCL1, FGFR3, PPP3CB, POLQ, PRKDC, IL4

Column: jcav15p6052s2.xlsx-Supplementary_Table_4-Unnamed_91
Genes (7): SYK, PTTG1, PRKDC, IL4R, PPP3CC, CXCL2, FGFR4

Column: jcav15p6052s2.xlsx-Supplementary_Table_4-Unnamed_92
Genes (7): PPP3R1, CD19, PTTG2, CXCL3, FLNA, IL5, RAD1

Column: jcav15p6052s2.xlsx-Supplementary_Table_4-Unnamed_93
Genes (7): RAD17, RAD21, VCAM1, FLNB, IL5RA, PPP3R2, PIK3AP1

Column: jcav15p6052s2.xlsx-Supplementary_Table_4-Unnamed_94
Genes (7): FLNC, RAD18, PLAU, RB1, IL6, PRICKLE1, GH1

Column: jcav15p6052s2.xlsx-Supplementary_Table_4-Unnamed_95
Genes (7): RAD23A, PRICKLE2, FOS, CSNK2A1, IL6R, RBL1, GH2

Column: jcav15p6052s2.xlsx-Supplementary_Table_4-Unnamed_96
Genes (7): GADD45A, CSH1, CSNK2A2, RAD23B, PRKACA, IL6ST, RBL2

Column: jcav15p6052s2.xlsx-Supplementary_Table_4-Unnamed_97
Genes (7): CSNK2A3, GADD45B, CSH2, RBX1, RAD51C, IL7, PRKACB

Column: jcav15p6052s2.xlsx-Supplementary_Table_4-Unnamed_98
Genes (7): IL7R, GADD45G, PRKACG, SFN, CSNK2B, PRL, RAD9A

Column: jcav15p6052s2.xlsx-Supplementary_Table_4-Unnamed_99
Genes (7): IL9, PRKCA, RECQL4, GNA12, RELB, SKP1, OSM

Column: jcav15p6052s2.xlsx-Supplementary_Table_4-Unnamed_100
Genes (7): IL9R, CCL13, PRKCB, IL2, SKP2, RECQL5, GNG12

Column: jcav15p6052s2.xlsx-Supplementary_Table_4-Unnamed_101
Genes (7): RIF1, SMAD2, PRKCG, GRB2, IRF9, CCL19, IL3

Column: jcav15p6052s2.xlsx-Supplementary_Table_4-Unnamed_102
Genes (7): PRKX, JAK1, IL6, SMAD3, RNF168, HRAS, CCL21

Column: jcav15p6052s2.xlsx-Supplementary_Table_4-Unnamed_103
Genes (7): SMAD4, CXCL12, IL4, RNF4, JAK2, HSPA1A, PSEN1

Column: jcav15p6052s2.xlsx-Supplementary_Table_4-Unnamed_104
Genes (7): SMC1A, RAC1, HSPA1B, ICAM1, JAK3, RNF8, IL7

Column: jcav15p6052s2.xlsx-Supplementary_Table_4-Unnamed_105
Genes (6): LEP, RPA1, IFNA1, RAC2, SMC1B, HSPA1L

Column: jcav15p6052s2.xlsx-Supplementary_Table_4-Unnamed_106
Genes (6): RPA2, IFNA2, LEPR, SMC3, RAC3, HSPA2

Column: jcav15p6052s2.xlsx-Supplementary_Table_4-Unnamed_107
Genes (6): STAG1, HSPA6, RPA3, IFNA4, RBX1, LIF

Column: jcav15p6052s2.xlsx-Supplementary_Table_4-Unnamed_108
Genes (6): HSPA8, STAG2, RHOA, IFNA5, LIFR, RPA4

Column: jcav15p6052s2.xlsx-Supplementary_Table_4-Unnamed_109
Genes (6): HSPB1, ROCK1, IFNA6, MPL, TFDP1, RRM2B

Column: jcav15p6052s2.xlsx-Supplementary_Table_4-Unnamed_110
Genes (6): IFNA7, ROCK2, IKBKB, SETMAR, MYC, TFDP2

Column: jcav15p6052s2.xlsx-Supplementary_Table_4-Unnamed_111
Genes (6): OSM, RUVBL1, IFNA8, IKBKG, SHPRH, TGFB1

Column: jcav15p6052s2.xlsx-Supplementary_Table_4-Unnamed_112
Genes (6): OSMR, IL1A, SMUG1, IFNA10, SENP2, TGFB2

Column: jcav15p6052s2.xlsx-Supplementary_Table_4-Unnamed_113
Genes (6): IL1B, SFRP1, TGFB3, IFNA13, PIAS1, TDP1

Column: jcav15p6052s2.xlsx-Supplementary_Table_4-Unnamed_114
Genes (6): PIAS2, TDP2, SFRP2, IL1R1, TP53, IFNA14

Column: jcav15p6052s2.xlsx-Supplementary_Table_4-Unnamed_115
Genes (6): TTK, IL1R2, TOPBP1, SFRP4, IFNA16, PIAS3

Column: jcav15p6052s2.xlsx-Supplementary_Table_4-Unnamed_116
Genes (6): IFNA17, TP53, WEE1, PIAS4, SFRP5, JMJD7-PLA2G4B

Column: jcav15p6052s2.xlsx-Supplementary_Table_4-Unnamed_117
Genes (6): YWHAB, TREX1, PIK3CA, JUN, IFNA21, SIAH1

Column: jcav15p6052s2.xlsx-Supplementary_Table_4-Unnamed_118
Genes (6): SKP1, YWHAE, UBE2A, JUND, PIK3CB, IFNB1

Column: jcav15p6052s2.xlsx-Supplementary_Table_4-Unnamed_119
Genes (6): YWHAG, UBE2B, KRAS, SMAD2, PIK3CD, EPO

Column: jcav15p6052s2.xlsx-Supplementary_Table_4-Unnamed_120
Genes (6): PIK3CG, SMAD3, LAMTOR3, CSF3, UBE2N, YWHAH

Column: jcav15p6052s2.xlsx-Supplementary_Table_4-Unnamed_121
Genes (6): YWHAQ, GHR, UBE2V2, PIK3R1, SMAD4, MAP2K1

Column: jcav15p6052s2.xlsx-Supplementary_Table_4-Unnamed_122
Genes (6): SOX17, PRLR, YWHAZ, MAP2K2, UNG, PIK3R2

Column: jcav15p6052s2.xlsx-Supplementary_Table_4-Unnamed_123
Genes (6): TBL1X, MAP2K3, ZBTB17, PIK3R3, OSMR, UVSSA

Column: jcav15p6052s2.xlsx-Supplementary_Table_4-Unnamed_124
Genes (5): IL2RA, MAP2K4, WRN, TBL1XR1, PIK3R5

Column: jcav15p6052s2.xlsx-Supplementary_Table_4-Unnamed_125
Genes (5): MAP2K5, IL2RB, PIM1, XAB2, TBL1Y

Column: jcav15p6052s2.xlsx-Supplementary_Table_4-Unnamed_126
Genes (5): PRL, MAP2K6, XPA, IL2RG, TCF7

Column: jcav15p6052s2.xlsx-Supplementary_Table_4-Unnamed_127
Genes (5): XPC, TCF7L1, MAP2K7, IL3RA, PRLR

Column: jcav15p6052s2.xlsx-Supplementary_Table_4-Unnamed_128
Genes (5): TCF7L2, XRCC1, PTPN11, MAP3K1, IL6R

Column: jcav15p6052s2.xlsx-Supplementary_Table_4-Unnamed_129
Genes (5): IL4R, MAP3K11, XRCC4, TP53, PTPN6

Column: jcav15p6052s2.xlsx-Supplementary_Table_4-Unnamed_130
Genes (5): XRCC5, IL7R, SOCS1, MAP3K12, VANGL1

Column: jcav15p6052s2.xlsx-Supplementary_Table_4-Unnamed_131
Genes (5): MAP3K13, IFNAR1, VANGL2, SOCS2, XRCC6

Column: jcav15p6052s2.xlsx-Supplementary_Table_5-Unnamed_1
Genes (255): FBL, PRMT5, CHKA, SMARCA4, IGF2BP3, SAFB, DDX39B, KLF4, PAX9, TRIM56, SF3B3, DDX5, DDX21, FOXA1, UPF2, PUF60, ADAR, KLF6, CEBPD, ATP5F1C, USP28, TUFM, EIF4A1, MYC, EZH2, ZMAT3, USP11, KLF5, HOXC4, MAPKAPK5, PES1, RPS10, THOC1, KRAS, EP400, OTUD6B, LDHA, XRN2, TIAL1, TARDBP, SETD2, FUBP1, EPAS1, CDK11B, SAFB2, SASH1, TUT4, HNRNPH1, TLE2, POM121, DDX1, RC3H1, SMARCA2, KDM1A, IL6R, TCF7L2, ATXN7L3, AURKB, CTNNB1, HNRNPF, KDM3A, STAU1, SLC4A11, APC, UHRF1, DKC1, PRMT6, ELF4, BAP1, ILF2, RBM47, KLF3, WRN, PHF19, TGM2, TET1, PDCD4, POLR2A, TP53, RAD21, RAE1, ZNF598, PIEZO1, ZFX, HDAC1, HPSE, ZBTB33, FXR1, BRD4, RPL28, HNRNPLL, RPS3, ESF1, FKBP10, GPKOW, CIRBP, MITF, ZNF281, HNRNPA1, HNRNPD, DDX24, STK11, KDM4A, SRSF9, SRSF7, NPM1, LIN28B, XRCC6, TINCR, FASLG, BRD8, YAP1, METTL3, DDX54, MEPCE, EP300, WDR3, SUPT6H, DNER, PMVK, MAPK7, TET2, KDM2B, SUPV3L1, AUH, ERF, PAF1, CHUK, PRRX1, GRHL2, HNF1A, SLBP, HNRNPK, TFEB, EIF4G2, METTL14, PRPF19, MTHFD1, SFMBT1, GSTO1, NSUN2, KAT8, EIF2AK3, TMEFF2, NIP7, DDX59, CNOT7, CISH, YBX1, EIF4E, ETS1, UFSP2, QKI, CPSF6, ZNF213, NR0B1, NUFIP2, FOXD1, ATF4, DNAJC21, CHAF1B, IMPDH1, ATF7IP, MELK, IGF2BP1, NR1H4, XPO5, ZIC2, SMAD5, MBNL2, PRPF8, YTHDC2, PRPF4, ARID1A, MYCN, RBBP8, HNF4A, EXOSC2, SRF, UBR5, SLC39A7, FAT1, DHX30, DAZAP1, MTPAP, BRCA1, PPP1R8, RELA, CNOT10, GATA3, FMR1, SRSF3, ITGA2, NDP, INTS12, CPT1A, ERBB2, STAG1, NRAS, CNBP, ZBTB16, UPF1, ABCF1, KIF1C, EEF1AKMT4, DDX47, NKX2-5, ZNF574, EIF3G, TP73, SBDS, POGLUT1, PHF6, STAT3, NR2F2, SOX6, HNRNPC, AR, OXR1, NAA15, HNRNPM, EEF2, BCLAF1, ZMYND8, AJUBA, CDK12, APOBEC3C, SF3B1, ZFP90, AGO3, CHD8, GPRC5A, CALR, SLTM, RPS3A, SMAD4, DNAJC2, H3-3A, GUCY1A1, MBD2, ILF3, PDE10A, PTGES3, HNRNPU, PCBP3, XRN1, FTO, TP63, PUS1, HPRT1, MUC1, FKBP4, NFE2L2, SSB, TCF7L1

Column: jcav15p6052s2.xlsx-Supplementary_Table_5-Unnamed_2
Genes (259): METTL14, SF3B3, ZFX, UBR5, FBL, PCBP3, CIRBP, ERF, IMPDH1, ILF3, MAPKAPK5, EIF2AK3, SF3B1, NIP7, ZBTB33, ZFP90, SLC4A11, KAT8, XRN2, SRSF9, HDAC1, ILF2, DDX47, HNRNPF, AUH, TUFM, UFSP2, PMVK, BCLAF1, LIN28B, APC, SRSF7, UPF2, ATXN7L3, NFE2L2, EEF2, ZNF281, HPRT1, CISH, DDX54, HNRNPA1, SAFB, GPKOW, FASLG, ZNF213, STAT3, BRD4, TIAL1, DDX21, MAPK7, EP300, CTNNB1, THOC1, BRCA1, CALR, KRAS, POGLUT1, MYCN, GRHL2, CHAF1B, IL6R, PRPF4, CDK12, PDE10A, GATA3, WRN, KDM1A, RPS3, FTO, CNOT7, HNRNPC, TCF7L1, SRF, AGO3, CNOT10, PHF6, DAZAP1, UPF1, XRCC6, SRSF3, YBX1, KLF3, PES1, SUPV3L1, SLC39A7, CACTIN, CHKA, RAE1, IGF2BP3, RBBP8, MTHFD1, EP400, NSUN2, ATP5F1C, ADAR, FAT1, KLF5, SLBP, PIEZO1, XRN1, CEBPD, RPS3A, EXOSC2, EIF3G, ELF4, MTPAP, HPSE, MUC1, AURKB, ESF1, METTL3, ESRRA, SUPT6H, SMARCA2, EPAS1, HNRNPD, ERBB2, TET2, DDX59, RPS10, DNAJC2, XPO5, DDX1, CHUK, ATF7IP, KDM3A, PRMT5, PRPF8, DHX30, WDR3, CHD8, TCF7L2, STK11, TP73, TRIM56, HNRNPM, ZMYND8, FOXA1, FKBP10, PHF19, EIF4A1, USP11, NRAS, YTHDC2, NKX2-5, HNF4A, NDP, CPSF6, MBD2, SFMBT1, NR1H4, FMR1, EIF4G2, TGM2, OTUD6B, DDX24, DNAJC21, MBNL2, KLF4, RC3H1, RELA, NAA15, DKC1, EZH2, CNBP, GUCY1A1, TLE2, HNRNPH1, SETD2, SASH1, NUFIP2, POM121, LDHA, ZNF598, HOXC4, TUT4, AR, TFEB, TMEFF2, BAP1, EEF1AKMT4, NPM1, MITF, ZNF574, HNRNPU, AURKA, SOX6, OXR1, EIF4E, MYC, NR0B1, GSTO1, HNRNPLL, KLF6, QKI, ITGA2, PAF1, ARID1A, SMAD4, PRPF19, RPL28, KDM2B, AJUBA, PUF60, DDX39B, TP63, ZBTB16, UHRF1, TARDBP, INTS12, KDM4A, RBM47, DDX5, SBDS, CPT1A, USP28, STAG1, PPP1R8, FOXD1, SSB, YAP1, ETS1, ZMAT3, HNRNPK, POLR2A, BRD8, PTGES3, STAU1, TAFAZZIN, KIF1C, PAX9, RAD21, ATF2, FUBP1, FXR1, ABCF1, TP53, CDK11B, DNER, PUS1, NR2F2, PDCD4, ATF4, ZIC2, SMAD5, SMARCA4, TINCR, PRRX1, H3-3A, SAFB2, PRMT6, TET1, IGF2BP1, GPRC5A, MELK, APOBEC3C, FKBP4, MEPCE, SLTM
